Gene lists read by software from the paper's tables and supplementary files (Rummagene). Names were converted to human gene symbols, whatever the organism studied; row order is not kept.

Genes (15): BEND6, BTF3, CLTB, CNIH4, DPY30, EIF1B, FAM219A, HOPX, JPH3, PPP2R2C, SERBP1, STX2, SURF1, TEX264, YWHAE
Column: nihms-1703525.nxml--Protein_names
Caption: ebayes analysis. Volcano plots represent the overall proteins identified and their significance (Figure 6). **Table 1**  Ten top up-and down-differentially expressed proteins in the mouse brain in response to flight (FLT) vs ground controls (GC); fold change > 2 with unadjusted P < .05BTF3SERBP1CNIH4EIF1BYWHAEDPY30FAM219AHOPXTmp1SIRPαGm1604bCLTBHnrnpa3SURF1JPH3TEX264STX2PPP2R2CBEND6DDX19b

Paper: PMC8191453
